Paper: PMC9561743
Gene lists read by software from the paper's tables and supplementary files (Rummagene). Names were converted to human gene symbols, whatever the organism studied; row order is not kept.

Column: main.nxml--Gene
Caption: as the reference gene for all experimental quantifications. The primer sequences are listed in **Table 1**  Primer sequences used for quantitative real-time polymerase chain reactionGAPDHLIN28ALIN28BOCT4REX1SOX2KI67YAP1OSXRUNX2COL1A1PPARGADIPOQ
Genes (10): ADIPOQ, COL1A1, GAPDH, LIN28A, LIN28B, POU5F1, PPARG, RUNX2, SOX2, YAP1
